Gene lists read by software from the paper's tables and supplementary files (Rummagene). Names were converted to human gene symbols, whatever the organism studied; row order is not kept.

Genes (388): ASB17 TAS2R60 PTDSS1 SLC9A7 DIS3L2 TENM1 SCNN1B PHF5A GNS OR8G5 UGT1A3 KCNH7 OR2M7 DCAF15 SLC6A14 OR4E2 FAM174C SLFN12 MUC16 OR6A2 OR8B8 TM7SF3 LRRC8A OR1B1 XKR8 CAPN3 P4HA1 NQO1 ABCA9 SLFN12L HYCC1 TGFB3 PHYHIP STS FITM1 SVOPL WWC1 DSEL DDX11 KCNK12 PDGFRL ZNF14 SLC6A12 MTHFR USP32 TMEM67 FCGR3B PREP OR2M4 OR7C1 SLC6A2 TMEM245 CNOT3 UNC5A OR8D2 SLC25A39 MSANTD1 FCGR3A KCNC1 TMC8 OR6P1 RALGPS2 SLC25A40 ADCY4 EYA4 OR4N5 GLRX3 SERPINA1 TENM3 EYA2 CUL7 RALGPS1 KCNH2 KCNC2 SERPINB10 ATP5F1A ATG2A THOC2 WWC2 RFK DMXL2 OR51G1 HHLA2 TXNDC11 MYO5B OR6B3 OR6C6 DLG5 STAP1 OR8B2 NME9 OR6K6 TRMT2B CAT PDP1 ZDHHC5 GPR33 PKHD1 DISP2 PHYHIPL FASLG FBXL3 SMPDL3B OR4D5 TOR1AIP1 SLC6A8 RERE TMLHE CDH17 CATSPERD KCNH3 PKD1L1 MYO9B B3GALNT1 ARSL TBK1 SLC13A3 TNMD STXBP5L ESYT3 ABTB1 CPN1 INO80 ILRUN TXNL1 OR6Y1 OR7D2 F2RL2 TMEM63C CACNA1B TM9SF2 OR8G1 NSMAF OR10T2 AGGF1 NLRP7 PIWIL3 LDB2 PRKDC COX15 SLC22A4 OR1C1 PIGQ GPR75 PIP5K1C SETD3 CLN5 CUX1 PPIP5K1 CD28 EGLN1 ZDHHC21 OOSP2 P4HTM SLC6A6 CLPTM1L TREX1 CCR5 IL22RA1 TMEM94 TTC21A ZXDB OR2M3 TMC7 SIDT2 DNAH11 CYB5R4 TASOR2 STAT2 KCNH6 MFSD11 IL10RB USP19 OCA2 ZMYM3 FUT8 NUDT22 OR7C2 KCNC4 HCFC2 SHMT1 CABIN1 OR2M5 PPIP5K2 TPRA1 SLC27A6 PCLO MROH1 FBXO9 RNF213 ASB15 ZZEF1 BEND3 MANBA ZXDA RCL1 APOF OR4K2 ANXA9 KCNK13 ZER1 OVCH1 NUCB1 ZFTRAF1 VPS33A NFE2L1 HPX ZDHHC23 ANO1 GPR160 TMTC2 TMEM161A NBEA PTK2B VMA21 SLC6A11 THOC5 MBD4 GPR68 ZMYM6 LDB1 UNC5B ZMYND11 ZDHHC18 SMPDL3A SSTR2 CHD1L TENM4 SLC29A4 SIGLEC1 GOLT1A PLCB2 LARGE1 CATSPER1 WDR43 LGR4 PRKX OR3A1 RBM10 SLCO5A1 EGLN2 HMOX2 AGRN ZMYM4 ADGRD1 ZNFX1 SLC30A5 CYP3A43 OR1D5 AP5B1 HMCN1 SIGLEC14 SLC9A1 STARD8 PSD3 MYO5C LMTK2 RERG CDH3 CCDC178 SERPINB12 OR13H1 TACSTD2 KCNC3 ADPRH TIAM2 OR6B2 NUCB2 DSCAML1 SHMT2 P2RY4 TOR1AIP2 CUL9 SPARCL1 OR8B12 OR1D2 RAB29 EMSY KCNJ6 CACNG3 SLC6A4 EGLN3 UTP20 SLC6A1 OR2M2 OR4N2 ACP3 EYA3 ANKRD29 MYO5A NUDT6 CMYA5 OR8B3 DIS3 HEPHL1 ETFDH RELN NIPAL1 OR12D2 FAM8A1 LPAR2 TAS2R41 SLC6A5 XKR9 USP6 KDM8 ZNF592 SLC44A5 SLC9A6 NEGR1 UNC5C PRDM12 TMEM219 SPNS2 P2RY12 MARS2 SERINC2 ADGRA2 TRAM2 CLEC16A EYA1 MARCHF6 CCR7 EPCAM NALCN RBM5 CPT1B ZNF462 PCNX2 TAS2R31 IGF2R SLC9A9 OR8B4 OR5W2 KCNJ9 SEMA4F TGFB2 SLC26A11 OR4F15 SLC6A18 SLC6A20 SMG7 P3H1 OR4B1 OR52B4 NIPA2 POLR2A EDNRA KCNJ5 CSMD3 PCNX1 ERICH6 ADA PKD2L2 SCN7A SLC6A13 EIF2S2 ADIPOQ F5 CHAC2 SMC4 GPR141 CARD8 TRMT2A WLS NLRP2 CTLA4 GDPD5 DPY19L3 KIF26B GCC1 POR SIDT1 VIPAS39 USH2A HACE1 ABHD13 CXCR5 TMX2 FLACC1 SFXN4 TSHR ALPK1 DLC1 DYSF RGS18 CD58 AGAP2
Column: supp_RA118.000573_134890_0_supp_50216_p25860.xlsx-Gene_details-Unnamed_3
Caption: Supplemental Data

Genes (48): SLC9A9 RBM10 MUC16 DNAH11 TBK1 COX15 LPAR2 INO80 DIS3 SLC30A5 SMC4 CMYA5 EPCAM MYO9B USH2A TMX2 NSMAF SLC6A4 FASLG LARGE1 POLR2A FAM174C RBM5 PKHD1 CACNG3 PHF5A PRKDC CTLA4 EIF2S2 ATP5F1A CUL7 MYO5A CAT SHMT2 CLN5 ZER1 PTK2B TMEM67 TREX1 SLC9A6 ETFDH AGRN WWC1 VMA21 IGF2R SLC9A7 IL10RB DLC1
Column: supp_RA118.000573_134890_0_supp_50216_p25860.xlsx-Cellular_component-Unnamed_11
Caption: Supplemental Data

Genes (53): USP6 EIF2S2 STAP1 CUX1 BEND3 ADGRD1 ABCA9 HPX LGR4 SERPINA1 PLCB2 AGAP2 FASLG TBK1 RBM5 ZZEF1 NME9 HMCN1 PDP1 KIF26B ZNF14 PTK2B PKHD1 PIWIL3 GCC1 DIS3L2 CAPN3 OVCH1 AGGF1 AGRN USP32 KDM8 ADCY4 EMSY TNMD NFE2L1 SMC4 DYSF CARD8 DLG5 ALPK1 DLC1 PSD3 MYO9B NSMAF PKD1L1 ADIPOQ MBD4 RGS18 ANXA9 RERE PRDM12 CSMD3
Column: supp_RA118.000573_134890_0_supp_50216_p25860.xlsx-Protein_domain-Unnamed_11
Caption: Supplemental Data

Genes (187): MNX1 ELF1 ARNT NR4A2 POU3F4 HOXA9 NRF1 GLI1 PKNOX1 HOXB4 GBX1 HOXB13 HOXB3 MAFB MAFK CREB1 LHX4 KLF7 TLX2 FOXK1 HOXA5 EHF ATF6 TBX5 TGIF1 MSX1 PITX3 ELK1 STAT1 PPARG BARX2 HOXD8 HOXB6 RAB40B HSF1 GBX2 ETS1 PAX5 FOXJ1 OTX1 YY1 ZNF143 PITX1 BARHL1 EN1 TFAP4 MEF2A JUN POU2F1 HOXB9 ESR2 ESRRA GFI1 JDP2 ITGAL SP4 HENMT1 ATF4 CTCF EOMES PATZ1 NFE2 CRX HOXB7 HNF4A TAL1 NR1H3 TEAD1 ZEB1 HNF1A JUND ZIC1 ATF3 SPI1 FOXD1 REST ATF1 PHOX2A OTX2 FOXJ2 FOSB HOXC9 HOXA7 GABPA ARID3A NR5A1 TCF12 PPARA ELF2 FOXA1 SOX1 PAX6 NFIC VSX2 DBX2 BACH2 MSX2 ISL2 EGR1 SRF IRF1 DLX5 HOXB8 BACH1 HOXA13 HMX1 FEV MYC POU3F3 POU3F2 JUNB HOXA3 POU1F1 RXRA PDX1 DLX2 HOXD10 MYF5 DLX3 E4F1 NR1H4 POU6F1 PLAU ZBTB14 SPDEF ZBTB18 RFX1 HERPUD1 RUNX1 POU4F3 BARX1 NR6A1 WT1 NKX2-1 NFYA RBPJ ZNF513 ONECUT1 PAX4 DBX1 SF1 INSM1 SP1 RREB1 GATA1 FOS ETV7 HOXC10 ESX1 ISX NHLH1 DMBX1 PRRX1 FOXO1 TCF3 CEBPD NR5A2 RARA SOAT1 NANOG FOXC1 GUCY2D BSX PBX1 CUX1 EBF1 HOXC6 ELF3 MAF E2F1 ESR1 LHX3 MEIS2 GSC RORA NOBOX CDX2 PRRX2 ASCL2 VAX2 POU5F1 RUNX2 NKX6-1 PAX7 FOXD3 LMO2 TFAP2A
Column: supp_RA118.000573_134890_0_supp_50216_p25860.xlsx-Transcription_factor-Analysis_Transcription_factor
Caption: Supplemental Data

Paper: PMC5880107
